Paper: PMC8938058
Gene lists read by software from the paper's tables and supplementary files (Rummagene). Names were converted to human gene symbols, whatever the organism studied; row order is not kept.

Column: OMCL2022-9416825.nxml--Name
Caption: primers were purchased from Sangon Biotech (Shanghai, China). All primer sequences are shown in **Table 1**  Quantitative real-time PCR primer sequencescircCASP9circDLG5KANK1CELF2NOVA1SPOPTOXCASP9GAPDH
Genes (7): GAPDH, CELF2, KANK1, SPOP, NOVA1, CASP9, TOX
